Paper: PMC7927769
Source: Rummagene, which extracts columns of genes from supplementary tables. Genes are given as human symbols even where the study used another organism, and not in the table's order.

Column: 13020_2021_Article_427.nxml--Targets
Caption: of AE and COVID-19 were obtained by the R software, as shown in Fig. **3**  Key nodes of ”AE-component-target-COVID” network and their topological characteristicsPTGS2PTGS1PPARGNOS2RELACASP3SOD1MAPK14ICAM1HMOX1CAT
Genes (11): CASP3, CAT, HMOX1, ICAM1, MAPK14, NOS2, PPARG, PTGS1, PTGS2, RELA, SOD1
